Source: Rummagene, which extracts columns of genes from supplementary tables. Genes are given as human symbols even where the study used another organism, and not in the table's order.

Genes (19): FOXA1, CDKN2A, PIK3CA, NFKBIA, RB1, MDM2, SMAD4, CTNNB1, ATR, CDK6, CDKN2B, CHEK2, PTEN, BRCA2, CDK4, HMGA2, MAP2K2, FANCL, EGFR
Column: pgpm-14-301.nxml--Genetic_Alteration

Genes (6): NKX2-1, TP53, CDKN2A, MET, CDK4, EGFR
Column: pgpm-14-301.nxml--Genetic_Alteration_Prevalence

Paper: PMC7955704
